Paper: PMC11170894
Gene lists read by software from the paper's tables and supplementary files (Rummagene). Names were converted to human gene symbols, whatever the organism studied; row order is not kept.

Column: 13195_2024_Article_1493.nxml-Table_2-Gene
Genes (18): TMEM106B SQSTM1 UBQLN2 TBK1 OPTN FUS GRN CHCHD10 TARDBP CHCHD2 ANXA11 CHMP2B MAPT SIGMAR1 VCP PRNP CYLD CCNF

Column: 13195_2024_Article_1493.nxml-Table_3-Gene
Genes (19): MAPT SIGMAR1 TARDBP TBK1 CHCHD2 C9orf72 CHCHD10 CCNF OPTN UBQLN2 CHMP2B PRNP VCP TMEM106B CYLD GRN SQSTM1 ANXA11 FUS

Column: 13195_2024_Article_1493.nxml-Table_4-Genes
Genes (6): MAPT CHCHD10 TBK1 GRN C9orf72 OPTN
